Paper: PMC11942440
Source: Rummagene, which extracts columns of genes from supplementary tables. Genes are given as human symbols even where the study used another organism, and not in the table's order.

Column: genes-16-00241.nxml-Table_1-Disease
Genes (5): DLG2, PTPRQ, PARD3B, PLA2R1, NPAS3
